Paper: PMC12145235
Source: Rummagene, which extracts columns of genes from supplementary tables. Genes are given as human symbols even where the study used another organism, and not in the table's order.

Column: v1.xml-Table_1-Gene_name
Genes (10): FZD3, FANCF, LAMA5, MAPK1, TP53, CDKN2B, EDC3, IL1RAP, RASGRP2, NSD2
